Paper: PMC11213035
Gene lists read by software from the paper's tables and supplementary files (Rummagene). Names were converted to human gene symbols, whatever the organism studied; row order is not kept.

Column: NIHPP2024.06.09.24308656v1-supplement-1.pdf-0-Unnamed_0
Genes (32): CXCL1, IL7, CXCL9, CCL4, CCL13, IL2RB, CD6, CST5, IL2, VEGFA, TGFA, OSM, CDCP1, SLAMF1, IL18, CD8A, TSLP, CXCL8, TNFRSF11B, IL20RA, GDNF, CD244, CCL7, CCL11, KITLG, CCL2, IL17A, IL17C, CXCL11, IL6, AXIN1, TNFSF10

Column: NIHPP2024.06.09.24308656v1-supplement-1.pdf-1-Unnamed_0
Genes (29): IL33, CD5, IFNG, S100A12, CCL23, ARTN, MMP10, CXCL6, CXCL5, IL12B, IL10RB, CCL28, TNFSF14, DNER, LIFR, CCL19, TNFSF11, IL10, CD40, IL13, IL10RA, SIRT2, CXCL10, NGF, HGF, TNF, FGF19, CCL3, CD274

Column: NIHPP2024.06.09.24308656v1-supplement-1.pdf-2-Unnamed_0
Genes (16): IL5, IL4, CCL8, CX3CL1, NRTN, CSF1, LTA, SULT1A1, STAMBP, ADA, TNFSF12, CCL25, TNFRSF9, CCL20, NTF3, LIF
